Source: Rummagene, which extracts columns of genes from supplementary tables. Genes are given as human symbols even where the study used another organism, and not in the table's order.

Genes (81): ADAM15 AKAP11 AMT APEH ATG16L1 BACH2 BANK1 CARD6 CARD9 CCDC116 CCDC122 CCL7 CCNY CCR10 CD244 CISD1 CREM DGKD DOCK3 EFNA1 ENTREP3 ERAP2 ETS2 FADS2 FDPS FEN1 GALC GBA1 GPR65 GPSM1 GPX1 GPX4 GRB10 HCN3 IKZF1 INPP5E IP6K2 ITLN1 LACC1 LNPEP MAP2K5 MAPKAPK2 MDN1 MST1 MUC1 NDFIP1 NICN1 NKX2-3 PFKFB2 PHTF1 PIGR PKLR PMPCA PPP5C PRG2 PRKAA1 PTGER4 QRICH1 RASSF5 RBM6 RIT1 RNF123 RTN4RL2 RUSC1 SCAMP3 SEC16A SLC43A3 SMAD3 SMTNL1 SNAPC4 STAT3 THBS3 TIMM10 TMEM258 TNFSF18 UBA7 UBE2L3 UBE2Q1 WDR6 YDJC YY1AP1
Column: 44320_2025_169_MOESM3_ESM.xlsx-Crohn_s_disease-Target_gene_name

Genes (121): ABCC10 ACAP3 AGER AHRR AMT ANKRD65 APEH ARPC2 ATAD3C B3GALT6 BRD9 C4A CARD6 CARD9 CCDC82 CCDC86 CCDC88B CD6 CDC37 CDK12 CEBPB CISD2 CORO1A CPSF7 CTDSP1 CXCR1 CXCR2 DDB1 DNMBP DNMT3B DOCK3 ETS2 FBRS FBXL20 FKBPL GALC GPR18 GPR35 GPR65 GPX1 GSDMB GTF3A HDAC7 HLA-DPA1 HLA-DPB1 HLA-DQA1 HLA-DQA2 HLA-DQB1 HLA-DQB2 HLA-DRA HLA-DRB1 HLA-DRB5 HSPA1B IKZF3 INAVA IP6K2 ITGAL KIF14 LRRC32 LSP1 MAP4K4 MAPKAPK2 MMEL1 MRPL20 MRPS18A MRPS31 MST1 NFKB1 NICN1 NKD2 NKX2-3 NOTCH4 NXPE1 ORMDL3 OTUD3 PARK7 PFKFB2 PIGR POLH PRKAA1 PRKCB PTGER4 PTPN1 PUSL1 QRICH1 RAPGEF3 RASSF5 RBM6 RNF114 RNF123 RPL21 RPS6KA4 SANBR SLC11A1 SLC12A7 SLC35B2 SLC39A11 SLC9A3 SNAI1 THRA TMEM132A TMEM138 TMEM151B TNFRSF14 TNNI2 TRIP13 TRPT1 TSPAN32 UBA7 UBAC2 UBFD1 UVRAG VEGFA VPS37C WDR6 WIPF2 XPO5 ZDHHC11 ZDHHC11B ZNF281 ZPBP2
Column: 44320_2025_169_MOESM3_ESM.xlsx-Ulcerative_colitis-Target_gene_name

Genes (1150): ABCA6 ABHD17A ABRACL ACBD3 ACER3 ACOT2 ACSL4 ACTB ACTG1 ACTR10 ACTR2 ACTR3 ADAM19 AGR2 AHNAK AIF1 AIM2 AIMP1 AIP AKAP13 AKAP5 AKIRIN1 ALCAM ALKBH7 ALOX5AP ALYREF AMD1 ANKRD12 ANKRD28 ANKRD37 ANP32B ANXA1 ANXA2 ANXA4 ANXA5 AP3S1 APBB1IP APH1B APOA1 APOBR APOC1 APOE APOLD1 ARF1 ARF6 ARID3A ARL4C ARL5B ARPC1B ARPC2 ARPC3 ARPC4 ARRDC3 ATF3 ATF4 ATP1A1 ATP1B1 ATP2A2 ATP5F1A ATP5F1B ATP5F1C ATP5F1E ATP5MC3 ATP5MK ATP5PB ATP5PF ATP5PO ATP6V1G1 AXL B2M B3GAT2 B3GNT2 BACE2 BAG3 BASP1 BCL2A1 BCL3 BCL7C BCLAF1 BHLHE40 BIRC3 BLNK BLVRB BMI1 BOD1L1 BPTF BRD7 BRI3 BSG BTG1 BTG2 BTG3 BTK BZW1 C12orf57 C16orf54 C1QBP C1QC C1orf56 C5AR1 C6orf62 C9orf72 CACYBP CALM1 CALM2 CALR CAP1 CAPNS1 CAPZA1 CAPZA2 CASP1 CASP4 CAST CBR1 CBX3 CBX6 CCDC134 CCDC71L CCL13 CCL2 CCL20 CCL3 CCL3L1 CCL8 CCNL1 CCR6 CCSER1 CCT2 CCT4 CCT5 CCT7 CD14 CD151 CD160 CD164 CD19 CD2 CD2BP2 CD36 CD37 CD3E CD3G CD40 CD46 CD48 CD52 CD53 CD55 CD69 CD74 CD79A CD81 CD83 CD84 CD8A CD96 CD99 CDC42 CDC42SE1 CDC42SE2 CDKN1A CDKN1B CEBPB CEBPD CELF2 CENPL CEP83 CFD CFLAR CHAF1A CHCHD10 CHD4 CHD6 CHMP1B CHMP7 CHORDC1 CHP1 CHRAC1 CIRBP CISH CITED2 CKLF CKS2 CLIC1 CLK1 CLN8 CLPTM1L CLTA CMA1 CMTM6 CMTR2 CNBP COL18A1 COLEC12 COTL1 COX5A COX6B1 COX7A2L COX7C CPA3 CPEB4 CPNE5 CPQ CPT1A CPT1B CPVL CREBRF CREG1 CREM CRIP1 CSF2RA CSRNP1 CST3 CST7 CTDNEP1 CTLA4 CTSB CTSC CTSG CTSS CTSZ CWC22 CWC25 CXCL16 CXCL8 CXCR4 CXCR6 CXorf38 CYB561A3 CYLD CYP1B1 CYTH4 DAD1 DAGLA DAZAP1 DAZAP2 DCAF12 DCAF15 DCAF4 DCN DCP1A DDAH2 DDIT3 DDIT4 DDX17 DDX18 DDX21 DDX3X DDX5 DEFA5 DEFA6 DEGS1 DEK DNAJA1 DNAJB1 DNAJB9 DNAJC1 DNAJC15 DNASE1L3 DOCK8 DRAM2 DSTN DTX3 DUSP1 DUSP2 DUSP22 DUSP23 DUSP4 DUSP5 DYNC1I2 DYNLL1 EAF2 EDF1 EEF1A1 EEF1B2 EEF1D EEF2 EFHD2 EGFL7 EGR1 EGR3 EI24 EIF1AY EIF1B EIF2S2 EIF3E EIF3G EIF3I EIF3K EIF3M EIF4A2 EIF4A3 EIF5 ELOC EMB EMC2 EMC7 EMD EMP1 EMP3 ENO1 ENPP1 ENTPD1 EPHA2 EPSTI1 ERAP1 ERGIC3 ERI3 ERO1B ERP29 ETS1 ETS2 EVI2A EZR FABP1 FABP5 FABP6 FAM107B FAM174C FAM20A FAM53C FAM78A FAM89B FANCL FAU FBXL12 FBXO25 FCER1G FCGR2B FCRL5 FGD2 FGD3 FGL2 FKBP1A FNBP1 FNIP2 FOS FOSB FOXO3 FOXP1 FPR1 FRS2 FTH1 FTL FUBP3 FUCA1 FXR1 FXYD5 FXYD6 G3BP2 GADD45B GALE GAPDH GAPVD1 GAS6 GATAD2A GBP1 GBP2 GBP4 GBP5 GCC2 GDI2 GHITM GIMAP1 GIMAP7 GLS GLUL GM2A GMNN GNAI2 GNAS GNG5 GNLY GOLIM4 GPANK1 GPBP1 GPR171 GPR183 GPR55 GPR65 GRB2 GRK2 GSN GSTT1 GTF2B GTF3C6 GYG1 GYPC GZMA GZMB H1-2 H1-3 H1-4 H1-5 H2AC11 H2AC6 H2AZ1 H2AZ2 H3-3B H3C2 H3C4 H4C3 H4C4 HADHA HAUS5 HBEGF HCFC1R1 HCST HDDC2 HERPUD1 HES1 HIF1A HLA-A HLA-B HLA-C HLA-DMB HLA-DPA1 HLA-DPB1 HLA-DQA1 HLA-DQA2 HLA-DQB1 HLA-DRA HLA-DRB1 HLA-DRB5 HLA-E HLA-F HMGCS1 HMGN1 HNRNPA0 HNRNPA1 HNRNPA2B1 HNRNPA3 HNRNPAB HNRNPD HNRNPDL HNRNPH1 HNRNPH3 HNRNPL HNRNPM HNRNPR HOMER1 HOPX HPGD HPGDS HPS1 HS6ST1 HSD17B11 HSP90AA1 HSP90AB1 HSP90B1 HSPA1A HSPA1B HSPA5 HSPA8 HSPA9 HSPB1 HSPD1 HSPE1 HSPH1 HTRA1 HVCN1 IAH1 ICA1 ICAM1 ID2 IDI1 IER2 IER3 IER5 IFI27L2 IFI30 IFI6 IFITM2 IFITM3 IFNL1 IGLL5 IKZF1 IL10 IL13 IL15 IL18 IL2 IL23A IL2RG IL6 IL7R IMMP2L INSIG1 INSR IQGAP1 IREB2 IRF1 IRS2 ISG15 ITGAM ITGB1 ITGB2 ITM2C JAK1 JMJD1C JPT1 JUN JUNB JUND KDM4B KDM6B KIF22 KIN KLC1 KLF10 KLF13 KLF2 KLF4 KLF6 KLF9 KLRB1 KLRC2 KMT2E KRT19 KRTCAP2 KTN1 LAMP2 LAMTOR4 LAP3 LAPTM4A LARP7 LBH LBR LCP1 LDHA LDHB LEO1 LGALS2 LGALS3 LGALS4 LGMN LHFPL6 LIN7C LLPH LMAN1 LMBRD1 LMNA LMO2 LMO4 LPAR6 LPP LRATD1 LRIF1 LRPAP1 LRRC41 LRRFIP1 LSM12 LTC4S LY9 LY96 LYAR LYVE1 LYZ M6PR MAFB MAGOH MAMDC2 MAN1A1 MAP1LC3B MAP2K2 MAP3K8 MAP4K4 MARCO MAT2A MAZ MBD2 MBD4 MBNL1 MCL1 MCOLN1 MDH1 MDH2 MDM4 MEAF6 MEF2A MEF2C METRNL MGAT1 MGP MGST3 MIDN MIEN1 MIF MKKS MMP10 MMP19 MORC3 MORF4L1 MPC2 MPHOSPH8 MRPL2 MRPL54 MRPL55 MRPS11 MRPS21 MRPS31 MRPS6 MS4A2 MS4A4A MSN MT-ATP6 MT-ATP8 MT-CO1 MT-CO2 MT-CO3 MT-CYB MT-ND1 MT-ND2 MT-ND3 MT-ND4 MT-ND4L MT-ND5 MT1E MT1F MT1G MT1X MT2A MTDH MTPN MTSS1 MYADM MYH9 MYL12A MYL12B MYO9B N4BP2L2 NAA38 NABP1 NACA NAGK NAMPT NAP1L1 NAPG NBPF10 NCCRP1 NCKAP1L NCOR1 NDUFA12 NDUFAB1 NDUFB3 NDUFB9 NDUFC1 NDUFC2 NEIL2 NET1 NEURL2 NFE2L2 NFIA NFKB1 NFKBIA NFKBID NFKBIZ NINJ1 NKG7 NLRP3 NMT1 NOB1 NOL7 NOP53 NPC2 NR4A1 NR4A2 NR4A3 NRARP NSA2 NSD3 NUCB2 NUCKS1 NUCLEOLIN NUDT19 NUDT4 NXT1 OAT ODC1 OFD1 OGFR OPN3 OS9 OSTF1 P2RY10 P2RY14 P4HA1 PABPC1 PABPC4 PAFAH1B1 PAFAH1B2 PAK2 PAQR7 PARP1 PARP14 PASK PCBD1 PCBP1 PCF11 PCM1 PCNP PDCD4 PDE4B PDIA6 PEBP1 PELI1 PFDN5 PFN1 PGK1 PHB2 PHGR1 PHIP PHLDA2 PIK3IP1 PIK3R1 PIM1 PIM2 PIM3 PJA2 PLAC8 PLAU PLEK PLEKHF1 PLEKHO1 PLXNC1 PLXND1 PMAIP1 PMP22 PNISR PNN PNOC PNPLA4 PNPLA8 POLR2C POLR2J PPA1 PPDPF PPIA PPIB PPIC PPIF PPM1K PPP1CB PPP1CC PPP1R10 PPP1R14B PPP1R15A PPP1R15B PRDX1 PRDX4 PRKDC PRMT9 PRP4K PRPF40A PRR5 PSEN2 PSMA3 PSMA4 PSMA5 PSMB10 PSMB9 PSMD14 PSMD7 PSME1 PSME2 PSTPIP2 PTGES3 PTK2 PTPN1 PTPRC PTPRCAP PURB RAB11FIP1 RAB20 RAB32 RAB8B RABEP1 RAC2 RACK1 RALGPS2 RASGEF1B RASSF3 RBBP6 RBIS RBM22 RBM23 RBM25 RBM39 RBM6 RBMS1 RBMX RBPJ REEP3 REEP5 REG1A REG1B REL RENBP RESF1 RGL1 RGS1 RGS10 RGS13 RGS2 RHBDF2 RHOA RHOB RHOQ RIN2 RNASE1 RNASET2 RNF144B RNF145 RNF149 RNF19A RNF213 ROCK1 RORA RPF1 RPF2 RPL10 RPL10A RPL11 RPL12 RPL13 RPL13A RPL14 RPL15 RPL17 RPL18 RPL18A RPL19 RPL21 RPL22 RPL22L1 RPL23 RPL23A RPL24 RPL26 RPL27 RPL27A RPL28 RPL29 RPL3 RPL30 RPL31 RPL32 RPL34 RPL35 RPL35A RPL36 RPL36A RPL37 RPL37A RPL38 RPL39 RPL4 RPL41 RPL5 RPL6 RPL7 RPL7A RPL8 RPL9 RPLP1 RPLP2 RPS10 RPS11 RPS12 RPS13 RPS14 RPS15 RPS15A RPS16 RPS18 RPS19 RPS2 RPS20 RPS21 RPS23 RPS24 RPS25 RPS26 RPS27 RPS27A RPS27L RPS28 RPS29 RPS3 RPS3A RPS4X RPS4Y1 RPS5 RPS6 RPS7 RPS8 RPS9 RPSA RRP12 RSAD2 RSBN1L RSL24D1 RSRC2 RSRP1 RTN4 RTRAF RUNX3 S100A10 S100A11 S100A14 S100A4 S100A6 SAMHD1 SAMSN1 SARAF SBF2 SCAMP4 SCN9A SCO2 SDF2L1 SDHA SDHD SEC11A SEC11C SEC61B SEC62 SELENOK SELENOM SELENOW SERP1 SERPINB9 SERTAD1 SERTAD3 SF3B1 SFN SFPQ SGK1 SH3GLB1 SIGIRR SIRAL2 SLAMF1 SLAMF7 SLC25A13 SLC25A3 SLC25A5 SLC25A6 SLC35C1 SLC38A2 SLC38A7 SLC3A2 SLC40A1 SLC8A1 SLCO5A1 SLIRP SMARCA5 SMCHD1 SMIM29 SNCA SNRNP200 SNRPB2 SNRPD2 SNRPD3 SNRPF SNU13 SNX2 SNX6 SOCS1 SOCS3 SOD2 SON SP100 SPAG9 SPCS1 SPCS3 SPG21 SPIB SPINT2 SPRY1 SQLE SQSTM1 SRGN SRI SRPRB SRRM2 SRSF2 SRSF3 SRSF5 SRSF6 SRSF7 SRSF9 SSB SSBP1 SSR2 SSR3 ST3GAL1 STAT1 STIM2 STIP1 STK17A STK17B SUGP1 SUGT1 SULF2 SURF6 SYAP1 SYF2 SYK SYNE2 TACC3 TACSTD2 TAF10 TAF9 TANK TAPBP TATDN1 TBC1D16 TBC1D8 TCF4 TCP1 TECPR1 TET2 TFRC TGFB1 TGFBR2 TGOLN2 THBD THBS1 THEMIS2 THOC7 TIAL1 TIMP1 TIMP3 TIPRL TKT TLE3 TLE5 TLN1 TM2D1 TMBIM6 TMCO1 TMED2 TMEM123 TMEM176B TMEM179B TMEM238 TMEM50A TMEM50B TMEM70 TMIGD2 TMSB10 TMSB4X TMX1 TNFAIP3 TNFRSF13C TNFRSF17 TNFRSF18 TNFRSF1A TNFSF12 TNIP3 TNRC6B TOB1 TOMM20 TOMM22 TOP1 TOP2A TPGS2 TPM1 TPM3 TPM4 TPP1 TPR TPRKB TPSAB1 TPT1 TRA2B TRIP11 TRMT1 TSC22D3 TSPAN33 TSPAN8 TSPO TSPYL1 TUBA1B TUBA1C TUBB TUBB2B TUBB4B TXN TXNDC15 TXNDC17 TXNL1 TYROBP UBA52 UBALD2 UBB UBE2M UBE2S UBQLN1 UBXN1 UQCRH USP18 UTS2 VAPA VASH1 VASP VCAM1 VDAC1 VEGFB VIM VMO1 VMP1 VPREB3 VPS13C VPS36 VSIG4 WAC WARS1 WAS WASHC5 WDR75 WDR83OS WHAMM WSB1 WTAP XBP1 XPC XRCC5 XRN1 YBX3 YWHAB YWHAH ZBTB10 ZBTB24 ZBTB38 ZBTB7A ZC3H11A ZC3HAV1 ZDHHC21 ZEB2 ZFP36 ZFP36L1 ZFP36L2 ZMYM2 ZNF106 ZNF331 ZNF593 ZNF672 ZNF706 ZNRF1 ZRANB2
Column: 44320_2025_169_MOESM6_ESM.xlsx-Immune_ileum_singitures-Gene

Genes (338): ACTB ACTG1 ADIRF ALDOB AMN ANKRD11 ANKRD36C ANPEP AOC1 AP1S1 APOA1 APOA4 APOC3 ARGLU1 ARL4A ARPC4 ATF3 ATP1B1 ATP5F1E B2M BAX C19orf33 C1QTNF12 CACYBP CALM1 CAMK2N1 CAPZA2 CBR1 CBX3 CCL25 CCND2 CCNG1 CCNL1 CD151 CD164 CD55 CD63 CD74 CDC42EP5 CDK1 CEBPA CEBPB CENPN CENPV CENPW CHCHD10 CHMP4B CHPT1 CKS2 CLDN3 CLDN4 CNN3 COMMD6 COX4I1 COX5B COX6A1 COX7A2 COX7C COX8A COXFA4L3 CPO CRIP1 CST3 CTNNB1 CYP3A5 CYSTM1 DDIT3 DDOST DEFA6 DMBT1 DPEP1 DUSP1 EDF1 EEF1A1 EEF1D EEF2 EFHD2 EGR1 EIF1AY EIF3E EIF3K EIF4A2 ELF3 ENTPD8 EPCAM F11R FABP1 FABP2 FABP6 FAU FCGBP FER1L6 FOS FOSB FTH1 FTL FXYD3 GADD45B GCHFR GNAS GOLGA8A GOLIM4 GPR160 GUCA2A GUCA2B H1-2 H2AZ1 H3-3A H3-3B H4C3 H4C5 HACD3 HBB HBEGF HINT1 HLA-B HLA-C HLA-DPA1 HLA-DPB1 HLA-DRA HLA-DRB1 HLA-DRB5 HMGCS2 HNF4A HNRNPA1 HNRNPA2B1 HNRNPH1 HNRNPU HSD17B11 HSP90AA1 HSPBP1 HSPE1 ID1 ID3 IER2 IFI27 IFI6 IL32 ISG15 JPT1 JUN JUNB JUND KIF22 KLF4 KLF5 KLF6 KRT19 KRT20 KRT8 LAMTOR4 LASP1 LCN2 LEAP2 LGALS2 LGALS3BP LGALS4 LRRC75A MDK METTL5 MGST1 MRPS18A MRPS33 MT-ATP6 MT-CYB MT-ND2 MT-ND3 MT-ND4L MT-ND5 MT-ND6 MT1E MT1F MT1G MT1H MT1M MT1X MT2A MTTP MUC13 MUC2 MX1 MYH14 MYL12B N4BP2L2 NAALADL1 NDUFA1 NDUFA2 NDUFAB1 NHSL1 NOP10 NPM1 NQO1 NR0B2 NR4A1 NSA2 OLFM4 PCK1 PGAP2 PHGR1 PPDPF PPP1R15A PRAP1 PRSS3 PSMB9 PSME2 PTMA RAB11FIP1 RACK1 RBP1 RBP2 REG1A REG1B REG3A REG4 RNASE1 RPL10 RPL10A RPL11 RPL12 RPL13 RPL13A RPL14 RPL18 RPL18A RPL19 RPL21 RPL22L1 RPL23 RPL23A RPL24 RPL26 RPL27A RPL28 RPL29 RPL3 RPL30 RPL31 RPL32 RPL34 RPL35 RPL35A RPL36 RPL36A RPL36AL RPL37 RPL37A RPL38 RPL39 RPL41 RPL5 RPL6 RPL7 RPL8 RPL9 RPLP0 RPLP1 RPLP2 RPS11 RPS12 RPS14 RPS15 RPS15A RPS16 RPS18 RPS19 RPS2 RPS20 RPS23 RPS24 RPS25 RPS26 RPS27 RPS27A RPS28 RPS29 RPS3 RPS3A RPS4X RPS4Y1 RPS5 RPS6 RPS8 RPS9 RPSA S100A10 S100A11 S100A14 S100A16 S100A6 SELENOH SELENOP SELENOW SERF2 SERPINA1 SET SLC12A2 SLC20A1 SMIM24 SMIM30 SNRPG SPINK4 SPMIP6 SRSF5 SRSF6 SSBP1 SULT1A2 TAF10 TAGLN2 TCN2 TFF3 TM4SF4 TM4SF5 TMED2 TMEM141 TMEM238 TMEM59 TMSB10 TMSB4X TOB1 TOMM7 TPM3 TPT1 TSPAN8 TUBA1B TXN UBA52 UBB UBE2C UQCRB UQCRQ URAD VAMP8 VIL1 VKORC1 VMP1 XPNPEP2 ZFP36 ZG16
Column: 44320_2025_169_MOESM6_ESM.xlsx-Epithelial_ileum_signatures-Gene

Genes (1515): A2M A4GALT AAMP ABCA6 ABCA8 ABCA9 ABHD14A ABHD14B ABI3 ABT1 ACADM ACADVL ACKR1 ACKR3 ACO2 ACP5 ACTA2 ACTB ACTG1 ACTG2 ACTN1 ACTR10 ACTR1B ADAM15 ADAMDEC1 ADAMTS1 ADCY4 ADGRG3 ADGRL2 ADGRL3 ADH1B ADH5 ADI1 ADIRF ADM ADM5 ADRM1 ADSS2 AEBP1 AGPAT2 AGTR1 AHCYL1 AHNAK AHSA1 AIP AKAP8L AKR1A1 AKR1C1 AKR1C3 ALDH1A1 ALDH1A3 ALDH2 ALDOA ALKAL2 AMOTL2 ANAPC11 ANAPC5 ANG ANGPT2 ANGPTL4 ANGPTL6 ANKRD11 ANKRD35 ANKRD46 ANPEP ANTXR1 ANXA1 ANXA11 ANXA2 ANXA3 ANXA5 ANXA6 ANXA7 AP2M1 AP3S1 APH1A APOA1 APOD APOE APOL1 APP APRT AQP1 AQP3 ARF1 ARF4 ARF5 ARHGDIA ARHGDIB ARID5A ARL16 ARL2 ARL2BP ARL4D ARL6IP1 ARL6IP4 ARMCX1 ARPC1B ARPC2 ARPC4 ARPC5 ARRDC3 ART3 ASMTL ASRGL1 ATF3 ATF4 ATF6B ATP1A1 ATP1B1 ATP1B3 ATP2A2 ATP5F1A ATP5F1B ATP5F1E ATP5MF ATP5MG ATP6AP1 ATP6AP2 ATP6V0B ATP6V0D1 ATP6V1B2 ATP6V1F ATP6V1G1 AUP1 AURKAIP1 AVPI1 AXL B2M B3GAT3 B3GNT7 BAD BAG2 BASP1 BAX BCAM BCAP31 BCAR1 BCHE BCL3 BEX4 BEX5 BICC1 BIN3 BLOC1S1 BLOC1S4 BMP2 BMP4 BMP5 BOC BSG BST2 BTBD3 BTG1 BTG2 BUD23 C11orf58 C11orf96 C16orf89 C1D C1QTNF3 C1QTNF9 C1R C1S C1orf56 C2CD4B C3 C5orf15 C7 C8orf33 C8orf82 CA4 CALD1 CALM2 CALR CAPN1 CAPZA1 CAPZA2 CAPZB CARHSP1 CAST CAV2 CAVIN1 CAVIN2 CAVIN3 CBX6 CCDC107 CCDC12 CCDC186 CCDC3 CCDC66 CCDC80 CCL2 CCL21 CCN1 CCN2 CCND2 CCND3 CCNDBP1 CCNL1 CCS CCT3 CCT7 CCT8 CD14 CD151 CD164 CD200 CD320 CD36 CD44 CD47 CD59 CD63 CD74 CD81 CD9 CD99 CDA CDC25B CDC37 CDC42 CDC42EP1 CDC42SE1 CDH11 CDH6 CDIPT CDK5RAP3 CDKN1A CDS2 CEBPB CEBPD CES1 CFD CFDP1 CFH CFL1 CFL2 CH25H CHADL CHCHD10 CHL1 CHMP1B CHMP4B CHP1 CHPT1 CHRDL1 CHST12 CILP CKB CLDN5 CLEC11A CLEC14A CLIC1 CLK1 CLN8 CLTA CLTB CLU CMPK1 CMTM5 CNIH1 CNN1 CNN3 CNP CNPY2 CNTFR COL12A1 COL14A1 COL15A1 COL18A1 COL1A1 COL1A2 COL3A1 COL4A1 COL4A2 COL5A1 COL6A1 COL6A2 COL6A3 COL6A5 COL8A1 COMMD10 COMMD6 COMMD7 COMT COPE COPS6 CORO1B COX4I2 COX5B COX6B1 COX7A2 COX7C COX8A COXFA4 COXFA4L2 CP CPE CPLX1 CPNE1 CPQ CPVL CRELD2 CREM CRIP2 CRISPLD1 CRISPLD2 CRLS1 CRYAB CRYBG3 CSF3 CSNK1A1 CSNK1D CSRP1 CST3 CTNNB1 CTSA CTSC CTSD CTSF CTSH CTSL CTTN CWC15 CXCL12 CXCL14 CXCL2 CXCL3 CXXC5 CYB5R1 CYB5R3 CYBA CYC1 CYGB CYP1B1 CYP27A1 CYP4B1 CYSTM1 CYTH2 CYYR1 DAPK3 DBN1 DCAF13 DCK DCN DCTN2 DCTPP1 DCXR DDAH2 DDIT4 DDOST DDR2 DDT DDX17 DDX39A DEFB1 DES DHRS3 DIO2 DLC1 DMPK DNAJA2 DNAJB6 DNAJC3 DNAJC7 DNASE2 DNPEP DOCK5 DPM1 DPM2 DPM3 DPP7 DPT DPY30 DPYSL2 DPYSL3 DRAP1 DST DUSP1 DUSP23 DUSP6 DYNLRB1 ECH1 ECHDC2 ECHS1 ECM1 ECSCR EDF1 EDIL3 EEF1B2 EEF1D EEF2 EFEMP1 EFEMP2 EFHC1 EGFL7 EGFLAM EGLN2 EGR1 EIF1AY EIF2S2 EIF3D EIF3E EIF3F EIF3G EIF3I EIF3L EIF4A1 EIF4A2 EIF4E EIF4EBP1 EIF4G3 EIF5 EIF5A EIF6 ELOF1 ELP5 EMC2 EMC3 EMC7 EMCN EMID1 EMILIN1 EMP3 ENG ENO1 ENSA ENTPD1 EPAS1 EPHX1 ERGIC2 ERGIC3 ERP29 ERP44 ESAM ESD ETFA ETS1 EVA1B EVA1C F2R F2RL3 FABP4 FABP5 FABP6 FAM110D FAM13C FAM167B FAM3C FAM43A FAM89B FAU FBH1 FBLN1 FBLN2 FBLN5 FBN1 FBXL12 FBXL15 FBXL3 FBXO21 FBXO3 FCGRT FDCSP FDPS FES FGF7 FGL2 FH FHL1 FIBIN FILIP1L FKBP10 FKBP1A FKBP2 FKBP4 FKBP8 FLNA FLOT1 FLYWCH2 FN1 FNDC1 FNDC3B FNTA FOS FOSB FOXF1 FOXP1 FOXS1 FRMD6 FRZB FSCN1 FST FSTL1 FSTL3 FTH1 FTL FUBP3 FUS FXYD1 FXYD5 FXYD6 FZD1 G0S2 GABARAPL1 GADD45A GADD45B GALNT18 GAPDH GAS6 GBP2 GBP4 GEM GET3 GFOD2 GFUS GHITM GIMAP4 GIMAP5 GIMAP7 GJA1 GLO1 GLT8D2 GLUL GNAI1 GNAS GNB1 GNB2 GNG11 GNL1 GOLIM4 GOSR2 GPAA1 GPANK1 GPIHBP1 GPM6B GPNMB GPR108 GPR146 GPR37L1 GPX3 GRAMD1A GREM1 GRN GRP GSDMD GSN GSTK1 GSTO1 GSTT1 GTF2I GTF3A GTPBP6 GUCA2A GUCY1A1 GUK1 GULP1 GUSB GYPC H1-10 H2AJ H3-3B HADH HAGH HAPLN1 HAS2 HAT1 HAX1 HCFC1R1 HES1 HEXA HHEX HIF3A HLA-A HLA-B HLA-C HLA-DMA HLA-DMB HLA-DPA1 HLA-DPB1 HLA-DQA1 HLA-DQB1 HLA-DRA HLA-DRB1 HLA-DRB5 HLA-E HLA-F HLX HM13 HMG20B HMGN1 HMOX2 HNRNPA0 HNRNPA1 HNRNPA3 HNRNPDL HNRNPF HNRNPH1 HNRNPH2 HNRNPM HOXA10 HOXB4 HOXC9 HOXD8 HPCAL1 HSCB HSD11B1 HSD17B11 HSF1 HSP90B1 HSPA12B HSPA1A HSPA2 HSPA5 HSPB1 HTRA1 HYAL2 ICAM1 ICAM2 ID1 ID2 ID3 ID4 IDH2 IDH3B IDO1 IER2 IER5 IFI27 IFI35 IFITM1 IFITM2 IFITM3 IFNGR1 IFRD1 IGF1 IGF2 IGFBP2 IGFBP3 IGFBP4 IGFBP5 IGFBP6 IGFBP7 IGLL5 IL1R1 IL32 IL3RA IL6 IL6ST ILF2 ILK IMPDH2 INMT INPP1 INSR IP6K2 IQGAP1 IRF2BP2 IRF3 ISG20 ISOC1 ITFG1 ITGAV ITGB1 ITGB1BP1 ITGB5 ITM2A ITM2B ITM2C ITPR1 ITPRIPL2 JCHAIN JKAMP JMJD6 JUN JUNB JUND KANK3 KCTD12 KDELR1 KITLG KLC1 KLF2 KLF6 KLF9 KLHDC2 KLHDC3 KLHDC8B KLHL23 KPNA2 KRT7 KRTCAP2 KXD1 LAMA4 LAMB1 LAMC1 LAMP1 LAMP2 LAMTOR1 LAP3 LAPTM4A LAPTM5 LBR LDB2 LDHA LDLR LGALS1 LGALS3 LGALS3BP LGI4 LGMN LHFPL6 LIPE LMAN2 LMF2 LMNA LMO3 LOXL1 LPAR6 LPL LRP1 LRP10 LRPAP1 LRRC1 LRRC59 LRRN4CL LSM10 LSM14A LSM7 LSP1 LSR LTBP2 LTBP4 LUM LY6E LY6H MACF1 MAF1 MAFF MAGED2 MAGEH1 MALL MAMDC2 MAML2 MANF MAOB MAP1B MAP1LC3A MAP7D1 MAPK3 MARCKSL1 MAT2B MATN2 MBNL1 MBOAT1 MCAM MCL1 MCOLN3 MDH2 MDK MEAF6 MED10 MED4 MED8 MEIS2 MEOX1 METTL9 MFAP4 MFGE8 MGAT1 MGP MGST1 MID1IP1 MIER2 MIF MLF2 MMP11 MMP14 MMP19 MMP2 MMP23B MOB2 MOB4 MORF4L1 MORF4L2 MOXD1 MPC1 MPG MPZ MPZL1 MPZL2 MRPL13 MRPL14 MRPL41 MRPL42 MRPL43 MRPL50 MRPL54 MRPL9 MRPS12 MRPS15 MRPS18A MRPS18B MRPS26 MRPS34 MRPS5 MRPS6 MRPS7 MSRB2 MT-ATP6 MT-ATP8 MT-CO1 MT-CO2 MT-CO3 MT-CYB MT-ND1 MT-ND2 MT-ND3 MT-ND4 MT-ND5 MT1A MT1E MT1M MT1X MT2A MTCH1 MTDH MVP MXRA5 MXRA8 MYADM MYC MYDGF MYH9 MYL6 MYL9 MYLK MYOC MYOT MZT1 MZT2A N4BP2L1 N4BP2L2 NAMPT NAPRT NAT9 NBL1 NCK1 NCOR1 NDN NDRG2 NDUFA3 NDUFA5 NDUFA6 NDUFA8 NDUFAF3 NDUFAF4 NDUFAF8 NDUFB10 NDUFS2 NDUFS3 NDUFV2 NDUFV3 NECTIN2 NELFE NENF NFATC2 NFKBIA NFKBIZ NHERF2 NHP2 NID1 NKX2-3 NME4 NMT1 NNMT NOC2L NOL12 NOL7 NOP53 NOS3 NOSTRIN NOTCH4 NPDC1 NPR1 NR1H2 NR2F1 NR4A1 NR4A2 NRBP1 NRIP1 NRXN1 NSA2 NT5C NT5C3B NUCB1 NUDC NUDT4 NUPR1 OAF OAT OAZ1 OAZ2 OGFR OLFM1 OLFML2A OLFML3 OMD OS9 OTUB1 OXA1L P2RY14 P4HA2 P4HB PA2G4 PAIP2 PAMR1 PARK7 PARP14 PASK PBXIP1 PCDH18 PCDH7 PCDH9 PCMT1 PCNP PCOLCE PCOLCE2 PCP4 PCSK7 PDE4B PDGFC PDGFRB PDGFRL PDHB PDIA3 PDIA4 PDIA6 PDK4 PDLIM1 PDLIM4 PDLIM7 PDPN PEAK1 PEBP1 PEF1 PELO PEPD PERP PFDN1 PFDN2 PFDN5 PFN1 PFN2 PGAM1 PGK1 PGS1 PHB1 PHGDH PHGR1 PHLDA1 PHLDA3 PHLDB3 PHYHIPL PID1 PIGK PIGT PIH1D1 PIM3 PIN1 PINK1 PITPNC1 PKDCC PKIG PKM PLAC9 PLAT PLBD1 PLD3 PLEKHB1 PLEKHF1 PLEKHH2 PLIN2 PLK2 PLN PLP2 PLPP1 PLPP2 PLPP3 PLS3 PLSCR1 PLTP PLVAP PLXDC2 PMEPA1 PMP22 PNCK PNISR PNKD PODN POLD2 POLR2J3 POR PPDPF PPHLN1 PPIB PPIC PPIL4 PPP1CA PPP1CC PPP1R12B PPP1R14A PPP1R15A PPP2CB PPP2R1A PPP4C PPT1 PRDM1 PRDX1 PRDX2 PRDX3 PRDX5 PRDX6 PRELID1 PRELP PRKAR2B PRMT1 PROCR PRPF31 PRR16 PRXL2A PSAP PSD3 PSENEN PSIP1 PSMB1 PSMB2 PSMB3 PSMB5 PSMB6 PSMB7 PSMB8 PSMC1 PSMC3 PSMC4 PSMC5 PSMD13 PSMD2 PSMD3 PSMD4 PSMD8 PSME2 PSMF1 PSMG2 PTAFR PTCH1 PTGDR2 PTGER3 PTGES3 PTK2 PTMA PTMS PTOV1 PTP4A3 PTPRE PTPRS PUF60 PXDN QSOX1 QTRT1 RAB11A RAB11B RAB14 RAB18 RAB28 RAB2A RAB34 RAB5C RAB7A RABAC1 RACK1 RAD23A RADIL RALY RAMP1 RAMP2 RAMP3 RAP1B RARRES1 RARRES2 RASA4 RASIP1 RASSF1 RBBP4 RBCK1 RBM42 RBM6 RBM7 RBMS1 RBP1 RBP5 RBP7 RCAN1 RCN1 RCN2 RDH14 RERG RETREG1 REXO2 RGCC RGL2 RGMA RGS16 RGS3 RGS5 RHEB RHOB RHOBTB3 RHOC RICTOR RIN1 RING1 RNASE1 RNASE4 RNASET2 RNF126 RNF139 RNF146 RNF167 RNF181 RNF24 RNH1 RNPS1 ROGDI RORA RPAIN RPL12 RPL13A RPL15 RPL18 RPL21 RPL22 RPL22L1 RPL24 RPL26 RPL27A RPL3 RPL30 RPL31 RPL32 RPL34 RPL35A RPL36 RPL37 RPL39 RPL4 RPL41 RPL5 RPL7 RPL7A RPL9 RPLP0 RPLP1 RPLP2 RPN2 RPS10 RPS12 RPS13 RPS15A RPS2 RPS20 RPS23 RPS24 RPS26 RPS27 RPS27A RPS3 RPS3A RPS4X RPS4Y1 RPS6 RPS7 RPS9 RPSA RRAD RRAGA RSL24D1 RSRP1 RTF2 RUVBL1 S100A11 S100A16 S100A4 S100A6 S1PR2 SARAF SAT2 SBDS SCAND1 SCARA5 SCN7A SCNN1B SCOC SCP2 SCPEP1 SCRN2 SDC2 SDCBP SDF4 SDHA SELE SELENBP1 SELENOP SELENOS SELENOT SELENOW SEMA6D SEPHS2 SERF2 SERPINB6 SERPINE2 SERPINF1 SERPING1 SERPINH1 SF3A3 SF3B2 SFRP1 SFRP2 SGCE SH2D3C SH3BGRL SH3BP5 SHE SIAH1 SIRAL2 SIVA1 SLBP SLC12A2 SLC16A3 SLC1A5 SLC25A11 SLC25A37 SLC25A39 SLC25A6 SLC29A1 SLC35A1 SLC35F6 SLC35H1 SLC38A2 SLC39A1 SLC3A2 SLC40A1 SLC44A1 SLC66A3 SLC75A1 SLITRK6 SMAD9 SMAGP SMDT1 SMIM14 SMIM15 SMIM5 SMTN SMYD4 SNCA SNCG SNF8 SNRNP40 SNRNP70 SNRPB SNRPD2 SNX17 SNX2 SNX3 SOCS3 SOD2 SOD3 SON SORBS2 SOX18 SOX2 SPAG7 SPARC SPHK1 SPON2 SPPL2A SPRY1 SPRY2 SPSB3 SQSTM1 SRI SRM SRP9 SRPX SRPX2 SRSF2 SRSF3 SRSF5 SRSF6 SRSF7 SRSF9 SSH1 SSR1 SSR2 SSR4 SSRP1 SSU72 ST3GAL4 STAP2 STAU1 STEAP2 STING1 STOML2 STUB1 SUCLA2 SULF1 SUMO1 SYNGR2 SYNPO2 SYPL1 SYT1 TACC1 TACR2 TADA3 TAGLN TAGLN2 TALDO1 TANK TAPBPL TATDN1 TAX1BP1 TAX1BP3 TBC1D10A TBCB TC2N TCEA1 TCEAL2 TCF21 TCF25 TCIM TCN2 TECR TERF2IP TEX264 TGFB1I1 TGFBI TGFBR2 TGM2 THBS1 THBS3 THBS4 THSD1 THSD7A THY1 TIMM17B TIMP1 TIMP2 TINAGL1 TKT TM2D1 TM4SF1 TM9SF2 TMBIM1 TMCO1 TMED1 TMED2 TMED4 TMED9 TMEM100 TMEM109 TMEM115 TMEM147 TMEM176A TMEM176B TMEM179B TMEM204 TMEM222 TMEM230 TMEM243 TMEM47 TMEM59 TMEM88 TMEM98 TMEM9B TMSB10 TMSB4X TMX1 TNC TNFAIP2 TNFAIP3 TNFRSF12A TNFRSF1A TNFSF10 TNFSF12 TNS2 TOB1 TOMM7 TP53I13 TPGS1 TPGS2 TPI1 TPM1 TPM2 TPM4 TPPP3 TPT1 TRAM1 TRAPPC3 TRIM13 TRIM47 TRIP10 TRMT1 TRMT112 TRMT44 TRNAU1AP TSC22D4 TSG101 TSHZ2 TSNAX TSPAN11 TSPAN4 TSPO TSPYL1 TSSC4 TTC19 TUBA1A TUBA1B TUBA4A TUBB TUBB2A TUBB4B TUBB6 TUFM TUSC2 TWF2 TXNDC9 TXNIP U2AF1 UAP1 UBA2 UBB UBC UBE2B UBE2D1 UBE2I UBE2J2 UBE2L6 UBE2N UBE2V2 UBXN1 UBXN6 UFC1 UGCG UGP2 UNC45A UNC50 UQCRB UQCRC1 UQCRC2 UQCRH URM1 UROD VAMP5 VAPA VASN VASP VCAM1 VCAN VCP VDAC1 VEGFD VIM VIPR2 VMP1 VPS28 VPS51 VSIR VWA1 WASF2 WBP2 WDR1 WDR13 WDR45 WDR74 WDR86 WNT4 WNT5B WNT6 XRCC6 YBX1 YIF1A YIPF3 YIPF4 YPEL3 YWHAE YWHAH YWHAQ ZBTB16 ZEB2 ZFAND1 ZFAND5 ZFAND6 ZFP36 ZFP36L1 ZFTRAF1 ZFYVE21 ZMAT3 ZNF385A ZNF428 ZNF467 ZNF580 ZNF706 ZNRD2 ZYX
Column: 44320_2025_169_MOESM6_ESM.xlsx-Stromal_ileum_signatures-Gene

Paper: PMC12864814 (part 1 of 2)
